Paper: PMC7756255
Gene lists read by software from the paper's tables and supplementary files (Rummagene). Names were converted to human gene symbols, whatever the organism studied; row order is not kept.

Column: PATH-253-106-s002.docx-2-RT-qPCR_primers
Caption: the therapy. The clinical information of these patients is shown in supplementary material, Table **S1**  Table S1. Clinical information of the patients with NEPC or NED Table S2. Clinical information of the patients with CRPC‐Adeno Table S3. Sequences of the primers used  Click here for additional data file
Genes (16): ASCL1, AURKA, ENO2, EZH2, FOXA1, FOXA2, GAPDH, MYCN, ONECUT2, PEG10, PHF8, POU3F2, REST, SOX11, SOX2, SOX9
